Paper: PMC11034673
Gene lists read by software from the paper's tables and supplementary files (Rummagene). Names were converted to human gene symbols, whatever the organism studied; row order is not kept.

Column: pone.0300441.s003.xlsx-Sheet1-Ensembl_ID
Genes (61): ACADSB, ACAT2, ACSL5, ACSS1, ALDOA, AMT, APOC1, APOF, AQP3, AS3MT, B3GNT3, B4GALNT4, BPHL, C8G, CASP2, CCBE1, CCL20, CCL21, CES3, CHPT1, CYP2A7, CYP51A1, CYP7B1, ESM1, F9, FAM167B, FGB, GABARAPL1, GIMAP4, GPM6A, GPR162, GRTP1, HABP2, HKDC1, HSD17B4, ITGB1, KDM8, KRT17, LCMT1, MAN1A1, NAGS, NPTX2, P2RY13, PAEP, PPFIBP2, PROM1, PSAT1, RASSF6, RBP7, RERGL, RMI2, RNF145, SCD, SLC29A2, SLC2A10, SLCO1B1, SULF1, TM4SF1, TRIM45, UPP2, XBP1

Column: pone.0300441.s003.xlsx-Sheet1-name
Genes (69): ACADSB, ACAT2, ACSL5, ACSS1, ALDOA, AMT, APOC1, APOF, AQP3, ARHGAP11A, AS3MT, B3GNT3, B4GALNT4, BPHL, C8G, CASP2, CCBE1, CCL20, CCL21, CES3, CHPT1, CYP2A7, CYP51A1, CYP7B1, ESM1, F9, FAM167B, FGB, FTCD, GABARAPL1, GIMAP4, GPM6A, GPR162, GRTP1, HABP2, HKDC1, HSD17B4, ITGB1, KDM8, KRT17, KRT23, LCMT1, LILRB1, MAN1A1, MMP28, NAGS, NPTX2, P2RY13, PAEP, PPFIBP2, PROM1, PSAT1, PTP4A3, RASSF6, RBP7, RERGL, RMI2, RNF145, RUVBL1, SCD, SKA1, SLC29A2, SLC2A10, SLCO1B1, SULF1, TM4SF1, TRIM45, UPP2, XBP1

Column: pone.0300441.s004.xlsx-MF-Genes
Genes (39): ACADSB, ACAT2, ACSL5, ACSS1, ALDOA, APOC1, AQP3, B3GNT3, CASP2, CCL20, CCL21, CHPT1, CYP2A7, ESM1, F9, FTCD, GABARAPL1, HKDC1, HSD17B4, ITGB1, KDM8, LCMT1, LILRB1, MAN1A1, MMP28, NAGS, P2RY13, PROM1, PSAT1, PTP4A3, RNF145, RUVBL1, SCD, SLC29A2, SLC2A10, SLCO1B1, SULF1, UPP2, XBP1

Column: pone.0300441.s005.xlsx-KEGG-Genes
Genes (33): ACAT2, ACSL5, ALDOA, APOC1, AQP3, B3GNT3, C8G, CASP2, CCL20, CCL21, CHPT1, CYP2A7, CYP51A1, CYP7B1, FGB, FTCD, GABARAPL1, HKDC1, ITGB1, LILRB1, MAN1A1, NAGS, P2RY13, PROM1, PSAT1, RASSF6, RMI2, RUVBL1, SCD, SLC29A2, SLCO1B1, UPP2, XBP1

Column: pone.0300441.s005.xlsx-WikiPathway-Genes
Genes (31): ACADSB, ACAT2, ACSL5, ALDOA, AQP3, C8G, CASP2, CCL20, CCL21, CES3, CHPT1, CYP51A1, CYP7B1, FGB, FTCD, GABARAPL1, HKDC1, HSD17B4, ITGB1, MMP28, NAGS, P2RY13, PPFIBP2, PROM1, PSAT1, RBP7, RUVBL1, SCD, SLCO1B1, UPP2, XBP1

Column: pone.0300441.s006.xlsx-PPI-node1
Genes (51): ACADSB, ACAT2, ACSL5, ACSS1, ALDOA, AMT, APOC1, APOF, AQP3, ARHGAP11A, AS3MT, B3GNT3, B4GALNT4, BPHL, C8G, CASP2, CCBE1, CCL20, CCL21, CES3, CHPT1, CYP2A7, CYP51A1, CYP7B1, ESM1, F9, FAM167B, FGB, FTCD, GABARAPL1, GIMAP4, GPM6A, GRTP1, HABP2, HKDC1, HSD17B4, ITGB1, KRT17, KRT23, LILRB1, MAN1A1, NAGS, P2RY13, PROM1, PSAT1, RMI2, RNF145, SCD, SLC29A2, SLCO1B1, SULF1

Column: pone.0300441.s006.xlsx-PPI-node2
Genes (53): ACAT2, ACSL5, ACSS1, ALDOA, AMT, APOF, AS3MT, B4GALNT4, BPHL, C8G, CCL21, CES3, CHPT1, CYP2A7, CYP51A1, CYP7B1, ESM1, F9, FGB, FTCD, GABARAPL1, GPM6A, GRTP1, HABP2, HKDC1, HSD17B4, ITGB1, KDM8, KRT17, KRT23, MAN1A1, NAGS, NPTX2, P2RY13, PAEP, PROM1, PSAT1, PTP4A3, RASSF6, RBP7, RERGL, RMI2, RUVBL1, SCD, SKA1, SLC29A2, SLC2A10, SLCO1B1, SULF1, TM4SF1, TRIM45, UPP2, XBP1

Column: pone.0300441.s007.xlsx-Sheet1-Label
Genes (54): ACADSB, ACAT2, ACSL5, ACSS1, ALDOA, ARID3A, BRCA1, CEBPB, CREB1, CYP51A1, E2F1, E2F6, ELF5, ELK1, ELK4, ESR1, FEV, FOXA1, FOXC1, FOXF2, FOXL1, GATA2, GATA3, HINFP, HKDC1, HNF4A, HOXA5, HSD17B4, IRF2, JUN, JUND, MAX, MEF2A, NFIC, NFKB1, NRF1, PAX2, POU2F2, PPARG, PRDM1, PRRX2, PSAT1, RELA, RUNX2, SCD, SOX5, SREBF1, STAT1, STAT3, TFAP2A, TP53, TP63, USF2, YY1
